Paper: PMC11780320 (part 1 of 15)
Source: Rummagene, which extracts columns of genes from supplementary tables. Genes are given as human symbols even where the study used another organism, and not in the table's order.

Column: ALZ-21-e14375-s013.xlsx-top_25_hubs_BA40-Hubs_M1
Genes (88): ACOT9 ACSS3 ANGEL2 ANK3 ANXA5 APPBP2 AQR ARAP2 ATAD3A ATP6V1A BAZ1B BCAP31 BCS1L BIN1 BSG C17orf75 CANX CCT6A CD2BP2 CD46 CEP97 CLIP3 CLTC COPS4 CYFIP2 DLAT EFL1 EFTUD2 ELAVL1 ELMOD2 FAM114A1 FIBP FXR2 GCLM GMPS GPS1 GSTM3 GTPBP4 KPNA2 LGALS1 LRRN1 MAT2B MFN1 MGMT MISO1 MKRN1 NCOA1 NDUFA12 NECAP2 NFXL1 NOP58 NPRL2 NUMA1 OGDHL PAFAH1B1 PEX19 PPIL1 PPP1R7 PRKRA PSD3 PTPRF PYGB RAB3GAP1 RALGAPA1 RNPS1 SCLY SIKE1 SLC19A1 SLC25A52 SPA17 STAT3 STK39 SUPT6H TBC1D15 TCEAL4 TFIP11 TNR TOR1AIP2 TOR3A TPRG1L TSPAN5 UBTF USE1 USP33 VPS8 WDR47 ZBTB20 ZNF451

Column: ALZ-21-e14375-s013.xlsx-top_25_hubs_BA40-Hubs_M2
Genes (38): ADGRB3 AGA ATP5PD CEND1 CHCHD3 CHCHD6 CKAP4 COX7C CPNE8 DNAJC16 ECHDC1 GRPEL1 HYOU1 LETM1 MICU1 MIMS1 MRPL47 MTCH2 MYO5A NDUFA10 NDUFA5 NDUFAF2 NDUFAF4 NDUFB5 NDUFC2 NDUFS4 NDUFS6 PEX14 RPL6 SCAMP1 SELL SHC3 SIRT5 SLC8A1 SMCR8 SSX2IP TOMM70 UQCC1

Column: ALZ-21-e14375-s013.xlsx-top_25_hubs_BA40-Hubs_M3
Genes (37): ADA ARHGEF7 BRI3BP CBR1 ERBB3 ERMN GABRA2 GDI1 GLTP GMPPB GRIN1 GRIN2A LARS1 LRCH1 LSM4 LTA4H MPST NT5DC1 NUDC NUTF2 OMG PGAM2 PGM3 PRDX1 PRXL2A PSAT1 PTPRZ1 RMND5A RNASE1 RNF13 SBDS SPCS3 SUGP2 THBS2 TXNL1 UQCRFS1 WARS1

Column: ALZ-21-e14375-s013.xlsx-top_25_hubs_BA40-Hubs_M4
Genes (99): ABLIM1 ADCYAP1R1 AHNAK2 AK2 AKAP12 ARHGDIB ARPC1B BOD1L1 C15orf40 C1orf52 CALCOCO2 CCAR1 CCDC25 CD2AP CFL1 CFL2 CHMP4A CHMP4B CLIP2 CRYBG3 CSRP1 CSRP2 CSRP3 CTSL DMXL2 EIF2S2 EIF3J EIF5B ENO1 ENO3 EPB41 EPS15 ESD EWSR1 EXOC2 FABP5 FKBP3 FKBP5 FMNL2 FRG1 GABARAPL2 GMFG GRB2 GSN HDGF HMGN1 HSPA12A HSPB8 ITGA6 KIAA1143 LDHB MAP1A MAP7 MARCKSL1 MOCS2 MSN NASP NMI NOP16 PAK2 PARP1 PCNA PDAP1 PFDN1 PPP4R3A PRKRIP1 PSMA3 PTS RBBP6 RDX RRBP1 SFSWAP SH3BGRL SKAP2 SLC16A2 SLTM SMARCC2 SMC1A SNCG SNRPD2 STIP1 STK10 STMN2 SUMO2 TBCA TCOF1 THYN1 TMEM266 TMOD3 TPR TTC1 TXLNA TXN USP15 USP54 VAPA WBP11 WBP4 ZEB2

Column: ALZ-21-e14375-s013.xlsx-top_25_hubs_BA40-Hubs_M5
Genes (27): AP2A1 CALCRL CRYBG1 DBI DLG3 FNBP1 FRYL GSTCD HADH ICOSLG KCNN3 KIRREL3 KSR2 LIMA1 MT-ND2 NUFIP2 PHACTR2 PPP2R5E PSMD13 RAB27A RTF1 RYBP TCEAL7 TMF1 UBXN4 WIPI2 ZFAND6

Column: ALZ-21-e14375-s013.xlsx-top_25_hubs_BA40-Hubs_M6
Genes (157): ABHD17C ACLY ACP1 AHCYL2 AMER2 ANKRD35 AP1B1 APLP1 ARID2 ATP5F1E ATXN1 BCL2L1 C19orf53 CAMKMT CAV2 CCNYL1 CD58 CDH12 CMSS1 COIL COX5B CPSF3 CSDE1 CTSD CYP51A1 DIP2C DNAAF9 DOCK7 DPP8 DPYSL2 DST EIF3B EIF4H ENHO ENO2 EPB41 EPB41L2 EPB41L3 ETF1 FBXW11 FCHSD2 FLCN FLNB FRA10AC1 FRMD8 FUNDC1 GATD1 GKAP1 GNG7 GRAMD1A GTF2A1 H1-3 HAGH HDHD2 HEATR5B HMGA1 HMGN2 HOOK3 HSPE1 IFIT5 IGSF8 INSR IVD JMJD6 KCNK4 KIF1C LANCL2 LRRTM1 MAF1 MANBAL MAPRE1 MICU3 MRS2 MRTFA MTHFD1 N4BP1 NAA30 NCF1 NCOA5 NDRG2 NELFCD NEU3 NFYB NOSTRIN NUBP2 NXPH4 OBSL1 PATL1 PCF11 PCSK1N PET117 PGK1 PIK3IP1 PKIG PLAA PLEKHM2 PLXNA3 POM121C POTEI PPIL4 PPM1H PRC1 PRDX5 PSMC4 PSMD12 PTPRD RAB4A RAB7A RAP1B RETSAT RFC2 RHBDD2 RRAGC SAAL1 SEC24D SELENOF SEPTIN7 SF3A3 SHOC2 SLC23A2 SLC25A44 SLC38A9 SLC43A3 SLC44A2 SMIM5 SNAP91 SORT1 SPCS2 SPECC1 SRRT SRSF11 STX8 SYT12 SYT9 SZRD1 TBK1 TCF4 TMEM115 TMSB10 TMSB4X TPRKB TRMT5 TRMT6 TSC22D1 TSLIG2 TSPAN15 TSPAN6 UBE2D3 USP48 VDAC2 WDR45 WDR47 ZC3H7A ZDHHC17 ZFYVE16 ZKSCAN1 ZNF24

Column: ALZ-21-e14375-s013.xlsx-top_25_hubs_BA40-Hubs_M7
Genes (166): AGT AIDA AK4 ALG5 ARHGAP12 ARHGEF40 ARID1B ARID4B ARL2BP ARMH4 AS3MT ATP11A ATP6V1B2 BRD8 C1GALT1C1 C6orf120 CCDC124 CCDC91 CELSR2 CERT1 CHTOP CLTA COA3 COPS3 COPZ1 CSK CSMD1 CYP20A1 DDX21 DDX23 DDX24 DDX28 DDX39B DHX16 DNAJC7 DPP6 EIF3G ENSA FAF2 FER GALNT2 GCC2 GCSH GPS2 IARS1 IFT81 IP6K1 KIDINS220 KLC4 KPNA3 LRPPRC MAOA MAP1B MARS2 MCFD2 MCTS1 MET MFN2 MIF4GD MINDY3 MINK1 MLLT1 MORF4L1 MRPS9 MSH2 MTARC2 MTDH MTUS1 NACA NDUFS7 NF2 NGEF NRXN1 NUDCD2 NUDT16L1 NUP62 NUP98 OCRL OSBPL1A PAIP2B PAK1IP1 PAM PC PDE1B PDIA5 PDK1 PDS5B PFDN4 PHF24 PHF3 PHPT1 PIR PLCD1 PLRG1 PMPCA PPP4R2 PRAG1 PRMT5 PRPF4 PSIP1 PSMD3 PSME4 PSMG2 PTPRJ QKI RAB8A RABGEF1 RAD21 RNF25 RPA1 RPS10 RPS3 RPSA RSF1 RSPRY1 RTN4IP1 RUFY3 RUSF1 SAP130 SERGEF SFXN3 SHTN1 SIPA1L3 SKIC8 SLC15A4 SLC16A1 SLC4A1AP SLC8A3 SMARCC1 SMC2 SNX5 SPAG9 SRP14 STRIP1 SUGT1 SWAP70 TACC1 TAF6 TBC1D9B TCP1 TIGAR TMCC2 TMOD2 TOP2B TRIAP1 TSR1 TUT7 TXLNG UBE2F UBE4B UBL7 UMAD1 UQCC2 UQCRC1 USP16 VPS37B VPS41 VPS4B VSTM2A VTA1 WAPL WDFY1 WDR44 WIPI1 WNK1 XPC

Column: ALZ-21-e14375-s013.xlsx-top_25_hubs_BA40-Hubs_M8
Genes (59): ACTL6A ADPRS AGTPBP1 ANP32A ANXA11 APBB1 ARHGDIA ARHGEF12 ASPH ATG3 ATP13A2 ATP5ME ATP5PB BAX COPG2 COPS7A CYTH3 DLST DPH5 FERMT2 GABRB1 GALK2 HP1BP3 IDE IER3IP1 IMPA2 KCNA4 MKRN2 MOSPD2 MRPL14 MRPL15 NDUFA7 NDUFB8 NHERF2 NNT NUDT2 OGDH OSBP PA2G4 PDHB PHB2 RIMBP2 RIMS2 RNF141 RPL4 RPL7A SNAPIN SPATS2L SUCLG1 TAF4 THNSL1 TMEM223 TRNT1 TSLIG3A TUBGCP2 TWF1 UQCRB UQCRQ VPS37A

Column: ALZ-21-e14375-s013.xlsx-top_25_hubs_BA40-Hubs_M9
Genes (165): ABCB1 ACACA ACAD9 ACTR1B AKT3 ARHGAP4 ARPC5L ATG12 ATP1A1 ATP6V1E1 ATP6V1F ATXN2 BAG1 BAG4 BBS9 BCLAF1 BDH1 BLTP3A C18orf32 C6orf47 CALR CAMK4 CAMTA2 CCT6B CD53 CETN2 CISD3 CMPK1 CORO6 CRCP CRTC3 CSTF1 CTIF CYB5A DMAC2L DMD DNAJC13 DPH2 DSTN DYNLT1 EEF2 EIF3H ELP5 EMC3 ERBB4 F11R FAM120B FAM13A FAM171A2 FMNL1 FRY GAS2L1 GIT1 GLRX3 GOT2 GPR162 GUCY1B1 HCN3 HIRIP3 ICAM5 IDI1 IFI16 IL6ST IRAG2 KSR1 LARP7 LASP1 LNPEP LONP1 LRP8 LYPLA1 LZTFL1 MAGEE1 MAN1A1 MICOS10 MOB3A MPP3 MRPL38 MTMR2 MYH7B NAP1L1 NCOR2 NDRG4 NDUFA11 NOL7 NRBF2 NRCAM NSFL1C NUP50 PDLIM5 PDS5A PFN1 PGGT1B PIK3CA PLCD1 PNKP POLE3 POLE4 POLR1E POLR2K POLR2M POLR3F PPCS PPIG PPP1R12A PPP2CB PRDX4 PRKAG1 PRPF19 PRPF40A PRRC2B PSMD8 PTPRN PTPRU RAB35 RABEP1 RABGAP1 RABIF RAPGEF1 RAPH1 RBM24 RNF20 ROCK2 RPL36A SCAF1 SCAP SEC24C SGTA SIAH1 SLC22A5 SLC2A3 SLK SMG1 SNX3 SSB STAM STAM2 SYNE2 SYNRG TAOK3 TATDN1 TAX1BP1 TIAM2 TMA16 TMEM132D TOM1 TRAPPC2L TRIM9 TRIP11 TSC2 TTBK1 UBXN7 USP13 USP30 UVRAG WAC WDR12 WWC3 XIAP YTHDC2 YWHAB YWHAG YWHAH ZMYM2 ZNF512B

Column: ALZ-21-e14375-s013.xlsx-top_25_hubs_BA40-Hubs_M10
Genes (29): ACOT8 ANXA7 AP3M1 CLYBL COX6B1 CSNK2A2 ENTREP1 GPATCH8 JTB LGI3 MBLAC2 ME2 NAXD NCAN PGRMC1 PIGT PKM PSMD2 RBM39 SALL2 SARS2 SLC30A3 SLC39A7 SRP19 SUCO TNPO3 TSPYL4 TTC7B TUBGCP3

Column: ALZ-21-e14375-s013.xlsx-top_25_hubs_BA40-Hubs_M11
Genes (88): AARS1 ABCB10 ABHD10 ADAM11 ANKRD46 AP1AR ARHGAP39 ATP12A BNIP3L BPNT2 BST1 C1QBP C5orf22 CAMKK1 CCDC85A CCT2 CNRIP1 COG1 COLGALT2 COMMD10 COX15 CRTAC1 CSNK1D CTTNBP2NL DNAL1 DNM1 DTNBP1 EEIG2 EHD4 EIF2B5 ENTPD2 FARP2 FKBP2 FUT9 GLRX5 GLUL GPSM1 HACL2 HARS2 HPS4 IKBKB INTS3 LIAT1 LIME1 LNPK LPCAT3 LYSMD1 MAP3K4 MAPK14 MAST1 MCM3AP MSI1 PID1 PLEKHA7 POLR3C PPIB PPM1G PPP6C PRR36 PSD2 PSEN2 PTPRG PYROXD1 RACK1 RALGPS1 RASSF2 RCAN2 RCOR3 REEP2 RNASE4 RNF41 SEC24A SIL1 SLC7A6OS SMC3 SPG11 SRSF10 TCN2 TIMM17B TMEM205 TMEM59 TRIP12 TXN2 UCK1 UXT VPS53 WIPF2 WWP1

Column: ALZ-21-e14375-s013.xlsx-top_25_hubs_BA40-Hubs_M12
Genes (27): ATP6V1D BCL7A COBLL1 CORO2B DYNC1H1 FAM3C FNDC3A GET3 GOLGA4 KPNB1 MAGED1 MAST3 MIER1 PAG1 PHAX RCBTB1 RCBTB2 RERE RPS6KA1 SDCCAG8 SERPINI1 TANC2 TGOLN2 TMEM9B TNRC6B TOX TP53BP1

Column: ALZ-21-e14375-s013.xlsx-top_25_hubs_BA40-Hubs_M13
Genes (22): AGL AURKAIP1 CDH22 EIF4G3 EPB41L1 FAM114A2 FDPS FOXJ3 GLO1 GUCY1A2 ITGB2 JAKMIP3 LYAR NCAM1 NKRF PDE4D PPP1R9A RAB3IP SETD1A SLC33A1 YLPM1 ZFR

Column: ALZ-21-e14375-s013.xlsx-top_25_hubs_BA40-Hubs_M14
Genes (22): ARPC4 ASPHD2 BTBD17 CHPT1 CNTN6 CNTNAP2 CXCL16 GNA12 HDAC8 MRPL23 PPP4R4 RAP1GAP RAPGEF4 ROCK1 SEPTIN5 SEPTIN8 SH3BGR SLC38A1 STAB1 SYNGR3 TARS3 THOC7

Column: ALZ-21-e14375-s013.xlsx-top_25_hubs_BA40-Hubs_M15
Genes (22): ADGRB1 AK1 AKAP5 ATP2C1 ATP5IF1 DBN1 EEF1E1 LMBRD2 LTN1 LYST MADD MAP3K5 NBAS PRMT9 SLC41A3 SNX6 STRAP TBCE TECR TMEM164 UBE3A WDR1

Column: ALZ-21-e14375-s013.xlsx-top_25_hubs_BA40-Hubs_M16
Genes (26): AHCTF1 ASPSCR1 ATPAF2 CHKA DNLZ DVL1 FAF1 FAHD2A GK GPNMB HSPA6 IDNK LRFN2 LRRC4B MBNL2 NICOL1 NMD3 NSF PNMA6F POMK SDHB SLC46A1 SLC6A8 SMARCB1 STXBP2 TMEM120A

Column: ALZ-21-e14375-s013.xlsx-top_25_hubs_BA40-Hubs_M17
Genes (20): AMACR CNNM3 CNTN2 CNTNAP1 CYB5R3 F8A1 GDPGP1 HSD17B10 KBTBD11 LRRC20 NIT1 OSBPL7 PGM2L1 PTK2 RGMB RPS9 SAR1B SLC22A17 SPATS2 TRAPPC5

Column: ALZ-21-e14375-s013.xlsx-top_25_hubs_BA40-Hubs_M18
Genes (20): ARHGEF28 ARID1A CNBP CTDP1 ELAC1 EPHA7 FAM76A KIF27 KLC1 MAN2A1 MED1 MIMS2 MYD88 NTAQ1 PTPN13 SIDT1 SPHKAP STARD3 TTC27 TUSC2

Column: ALZ-21-e14375-s013.xlsx-top_25_hubs_BA40-Hubs_M19
Genes (18): ACOX2 AUH CELF2 CEMIP2 CKMT1A FAM120C IGSF3 KDM1A NHSL2 OTUB1 PPM1K PTBP1 PTPN5 RCAN1 RPS20 SYN1 TUBA4A UBXN6

Column: ALZ-21-e14375-s013.xlsx-top_25_hubs_BA40-Hubs_M20
Genes (16): AFG3L2 AMPD3 CAPG CPNE3 CTSZ DPYSL3 LAP3 LHPP MAT2A NDUFB10 NPC2 PEA15 PTGDS SH3PXD2B TALDO1 TPI1

Column: ALZ-21-e14375-s013.xlsx-top_25_hubs_BA40-Hubs_M21
Genes (14): AP4S1 BGN CNN1 COL14A1 COL1A1 COL1A2 COL6A2 FBN1 HOPX MEN1 OAS3 PFKP PYCR3 REM2

Column: ALZ-21-e14375-s013.xlsx-top_25_hubs_BA40-Hubs_M22
Genes (685): AAMP ABCC4 ABCD3 ACAD11 ACOT2 ACOT7 ACSL3 ACTB ACTR3 ADCY8 ADCYAP1 ADPRHL1 ADRM1 AFDN AFM AGK AHSA1 AIMP2 AK3 AK6 AKAP6 AKR7A2 ALCAM ALDOB ALG1 ALG6 ALKBH6 AMDHD2 AMZ2 ANXA6 AP3B1 APOC3 AQP1 AQP4 ARFRP1 ARHGAP1 ARHGAP25 ARL2 ARMCX2 ARMCX3 ARNT2 ARPIN ARRB1 ASDURF ATAD1 ATG5 ATL3 ATP2B1 ATP2B2 ATP2B3 ATP5MF ATP5MG ATP6V1G1 ATP6V1H ATP9B ATRNL1 AVEN AXL BAG5 BBS4 BCAS1 BCKDHA BLOC1S4 BLOC1S5 BLVRA BORCS6 BPHL BRD2 BRD4 BROX BSN BTBD8 C11orf98 C1QA C1orf50 C1orf53 C3orf38 C6orf136 C9orf78 CA11 CACNA2D2 CACNA2D3 CACUL1 CAMK2G CAMSAP2 CAPN1 CASC3 CAVIN3 CBX3 CBX5 CC2D1B CCDC12 CCDC43 CCDC86 CCDC88A CCNK CCT3 CCT4 CD300A CD47 CD81 CD82 CD99 CDC23 CDC42 CDC42SE2 CDK5R2 CDKN2C CEBPZOS CELF5 CEP104 CEP290 CEP41 CERS6 CFAP36 CFDP1 CFHR2 CGGBP1 CGREF1 CHD4 CHML CHN1 CHP1 CIAO2A CLIP1 COG4 COPB1 COPE COPS6 COQ6 COQ7 COX4I1 COX5A COX6A1 COXFA4L2 CPM CPOX CRAT CREBBP CRELD1 CRPPA CS CTNNAL1 CTTN CWC27 CYB5R1 CYC1 CYP46A1 CYP7B1 DAAM1 DAGLB DCAF6 DCAKD DCX DDHD2 DDX19A DDX39A DECR2 DENND10 DENND4B DENR DHRS7 DHX29 DHX30 DHX38 DIS3L2 DKC1 DLG1 DMTN DNAJC2 DNAJC8 DNM1 DNPH1 DOCK9 DOP1B DPAGT1 DPF2 DPY19L1 DST DYNC1LI2 DYNLRB1 DZIP3 EBP ECHDC2 EDNRB EFEMP1 EGLN1 EIF2S3 EIF4G1 ELAC2 ELAVL4 ELOF1 ELP1 ELP3 EPB41L5 EPHX4 EPRS1 ERCC3 ERH ERLIN1 ERLIN2 ETFRF1 EXOSC9 FADD FADS2 FAH FAHD1 FAM107B FAM177A1 FAM234A FASN FASTKD5 FBP2 FBXL18 FBXO6 FCSK FEM1B FGFR2 FGL1 FH FHIP2A FKBP1B FKBP8 FLNC FLRT3 FNTA FOCAD GABARAP GABRB2 GABRB3 GAK GAREM1 GART GBA2 GCA GGCX GGT5 GIT2 GLMN GLRX GNAO1 GOLGA3 GPATCH11 GPD1 GRIK2 GRIK3 GRK6 GYPC HBB HCLS1 HDAC2 HEXB HK1 HLA-DPA1 HMGN4 HMGN5 HNRNPK HNRNPL HRG HSDL2 HSPA9 IDH3B IFT172 IFT25 IGFBP5 IL18 ING1 IPO5 IRF2BP2 ISOC2 ISY1 ITGB8 ITM2B ITPA ITPRIPL2 IWS1 JUND KAT8 KATNAL1 KATNAL2 KCNAB1 KCNT1 KCTD16 KHDRBS1 KIF1B KIF5A KIF5B KIF5C KPNA4 KTN1 KXD1 LAMP2 LAMTOR4 LARP1 LGI2 LHFPL2 LILRB1 LIPA LMF2 LMX1B LONP2 LPCAT4 LRP1 LRRC57 LSM3 LSR LTBP3 LUZP1 LYPLAL1 MACROD2 MAN2B1 MAP1LC3A MAP1LC3B MAP2K2 MAP2K4 MAP2K6 MAP4 MAP4K4 MAPK15 MAPKAPK3 MAPKAPK5 MATK MATN2 MCAT MCMBP MCOLN1 MCU MDP1 ME3 MED23 MEGF9 MEST METTL16 METTL21A MFF MGAT1 MIA2 MIA3 MIF MINPP1 MIPEP MNDA MORF4L2 MPC2 MPDU1 MPO MPZ MRAS MRPL34 MRPL35 MRPS17 MSMO1 MT-ATP6 MT-CO2 MT-ND5 MTHFR MTM1 MTMR14 MTR MTREX MTSS1 MTURN MYCBP MYLK3 MYO9B MZT1 NAAA NACAD NADK NAP1L5 NBL1 NCKAP1 NCKIPSD NCLN NCOA7 NDN NDUFA13 NDUFA9 NDUFB4 NEFH NEFM NELFB NEMF NFX1 NIFK NIPSNAP1 NLRX1 NME1 NMNAT1 NMRK1 NOPCHAP1 NRBP2 NSUN5 NTRK2 NUB1 NUCKS1 NUDCD1 NUMA1 NUP153 OAT OGA OGFRL1 OSBPL2 OTUD6B OXSR1 PABPC1L2A PAFAH1B3 PALM3 PAPSS1 PCDH7 PCM1 PCNP PDCD6 PDE1C PDHA1 PDHX PDXK PDXP PDZD8 PECAM1 PFKM PGAP4 PGS1 PHF20L1 PHGDH PHOSPHO1 PIK3R1 PIN1 PISD PKP4 PLBD2 PLCB2 PLCD3 PLCL1 PLD2 PLD3 PLIN4 PLPPR3 PLSCR3 PLXDC2 PMM1 PMP2 PMVK PNKD PNN PNPLA7 POLB POSTN POTEJ PPIE PPP1CC PPP1R12B PPP1R14C PPP2R5B PPP6R1 PRCC PRDX3 PREB PRKCA PRKCSH PRORP PRPF38A PRPF38B PRRC1 PRRC2C PSIP1 PSMB3 PSMB4 PSMD10 PTER PTK2B PTPRC PTPRD PTPRR PUF60 PURB PYGL PYM1 QDPR QPRT QTRT2 RAB14 RAB37 RAB3D RAB5C RABAC1 RABEPK RABGAP1L RAC1 RAC3 RAD50 RAI14 RAP1GDS1 RAPGEF6 RASA3 RBFOX3 RBM17 RBM25 RBM26 RBM8A RBMXL1 REEP5 REPS1 RFC5 RGS17 RGS6 RILPL1 RING1 RIOX1 RMC1 RNF114 RNF169 RNF213 RNMT ROBO1 RPH3A RPL11 RPL35 RPL38 RPN1 RPP25 RPS13 RPS2 RPS26 RPS4X RPS6KA3 RRAGA RRM1 RSRC2 RTN4 RUFY2 S100B SAMD9L SART1 SCAF4 SCCPDH SCGN SCOC SCPEP1 SDC2 SDCBP SDK2 SDR39U1 SEC63 SELENOH SELENOM SELENOP SELENOS SEMA3B SEMA4B SEPTIN5 SERBP1 SERF2 SERPINA7 SET SF3A1 SF3B2 SFXN1 SGTB SHISA6 SHPK SLC17A7 SLC25A11 SLC25A12 SLC25A14 SLC25A19 SLC25A3 SLC25A46 SLC27A4 SLC29A2 SLC2A6 SLC39A14 SLC5A3 SLC7A3 SMAD2 SMARCE1 SMG5 SMPD1 SNRK SNRPG SPECC1L SPP1 SRGAP1 SRI SRRM1 SSH3 ST13 ST7 STAMBP STARD7 STK32C STK4 STX3 STXBP5 SUMF2 SUMO3 SURF6 SYN1 SYNGR1 TBC1D12 TBL1XR1 TCEA1 TCEAL1 TCEAL2 TCERG1 TCF20 TCF25 TCIRG1 TECPR2 TFB1M TGFBR3 THG1L THRAP3 THUMPD1 THUMPD3 THY1 TIMM22 TKTL2 TLK2 TLN1 TMC6 TMED10 TMEM143 TMEM177 TMEM33 TMX4 TOMM22 TOP1 TPPP TRAPPC4 TREX1 TRIM2 TRIM4 TRIQK TRMT11 TRMU TRPM2 TRUB1 TSPAN8 TTC39C TTC4 TTLL12 TUBA4B TUBB TUBB8 TUFM TXNDC12 UBA6 UBAC2 UBE2Q1 UBL4A UBXN1 UCKL1 UEVLD UFL1 ULK1 UPP1 UROD UROS USP4 USP8 UTRN VARS2 VCP VDAC3 VIRMA VMA21 VPS13A VPS16 VSNL1 VSTM2B WASHC4 WDR53 WDR59 WDR81 XAF1 XRCC4 XYLB YJEFN3 YRDC ZC3H15 ZNF638 ZNF652 ZNFX1 ZRANB2

Column: ALZ-21-e14375-s013.xlsx-modules_BA40-M1_RNA_splicing
Genes (353): ACAA1 ACOT9 ACSS3 ACTN2 ACTR1A ACYP2 ADAM9 ADSS2 AGO3 ALDH16A1 ALDH4A1 ANGEL2 ANK3 ANKRD17 ANP32B ANXA4 ANXA5 AP2S1 APPBP2 AQR ARAP2 ARFGEF2 ARHGEF1 ARSA ASIC1 ATAD3A ATG13 ATG7 ATP1B1 ATP6V0D1 ATP6V1A ATP8A1 ATXN10 BAZ1B BCAP29 BCAP31 BCS1L BIN1 BLVRB BSG C17orf75 CAB39L CADM4 CANX CAPN7 CAPRIN2 CBFB CBL CCDC92 CCNY CCT5 CCT6A CD2BP2 CD38 CD46 CDC42BPA CDC73 CDH2 CEP97 CHERP CHMP1A CHN2 CISD2 CLASP2 CLIP3 CLPTM1L CLTC CMC1 COA4 COPB2 COPS4 COPS7B CORO7 COXFA4 CRYL1 CSPG4 CSTF3 CTPS2 CYFIP2 DDX41 DHX36 DIP2B DLAT DNAJB4 DOCK5 DTD2 EEF1D EEF1G EFL1 EFTUD2 EHD3 EIF1B EIF2B1 EIF2S1 EIF4A2 ELAVL1 ELMOD2 EPM2A EPS15L1 FAM114A1 FAM234B FBXO7 FHIP2B FIBP FLII FMC1 FMN2 FMOD FUBP3 FXR2 GABARAPL1 GALC GATM GCLM GEMIN8 GFAP GJB1 GMPS GOPC GPRASP1 GPS1 GSTM3 GTF2A2 GTPBP4 H2AX HAPLN2 HEPACAM HGS HINT2 HM13 HMGB2 HMOX2 HNRNPUL1 HNRNPUL2 HS6ST3 HSDL1 HYI HYPK IAH1 ICA1 IDH1 IFT43 ILKAP INPP1 IRGQ ITSN2 JCHAIN KBTBD3 KCTD12 KHDC4 KHSRP KIFAP3 KLHL3 KPNA2 LAMB2 LGALS1 LIN7A LMNA LOC102724594 LRRFIP2 LRRN1 LUC7L MAOB MAPK10 MAPK3 MAPRE3 MAT2B MDH2 MED4 MERTK MFAP1 MFN1 MGMT MISO1 MKRN1 MMAA MOGS MORC2 MORC3 MPG MPHOSPH8 MRPL32 MRPS2 MRPS35 MRTFB MYG1 MYL6B MYO1B NAA38 NAA50 NAGK NARS1 NCEH1 NCKAP1L NCOA1 NCS1 NDUFA12 NDUFA3 NDUFA8 NDUFAF3 NDUFB1 NDUFB3 NECAP2 NELL2 NEXN NFXL1 NIF3L1 NME7 NOP58 NPDC1 NPRL2 NPTN NRAS NSMF NT5C NUMA1 NUP155 NUP37 OGDHL OXNAD1 P2RY12 PAFAH1B1 PCBP1 PCDH10 PCMT1 PDPR PECR PEPD PEX19 PGAM1 PHLDB1 PHYH PIK3C2A PIPOX PITPNA PLA2G12A PLCG2 POR PPAT PPDPF PPIL1 PPP1R11 PPP1R7 PPP3R1 PPTC7 PRAM1 PRDX2 PRKRA PRODH PSD3 PSMA5 PSMB5 PSMB6 PTCD3 PTPRF PYGB PYGM RAB15 RAB30 RAB33A RAB3GAP1 RAB4B RALGAPA1 RAP1GDS1 RBM14 RCHY1 RENBP REXO2 RIDA RNPS1 RPA3 RPE RPL24 RPL31 RPL32 RPL35A RPS15 RPS28 S100A8 S1PR1 SCLY SENP2 SERPINA3 SF1 SIKE1 SLC19A1 SLC25A4 SLC25A52 SLC2A1 SLC43A2 SLC45A1 SMIM12 SNPH SNRPD3 SPA17 SPRYD7 SQSTM1 SRSF5 SRSF7 STAT3 STK39 STRN4 SUN1 SUPT6H SYNM SYP TAP2 TBC1D15 TBC1D20 TBC1D4 TCEAL4 TFIP11 TIMM23 TMED4 TMEM161B TMEM222 TNR TOLLIP TOMM40 TOR1AIP2 TOR3A TPP2 TPRG1L TRAP1 TSN TSPAN3 TSPAN5 TXNL4A TYMP UBA3 UBE2N UBE2V1 UBR1 UBTF UGGT1 UPF3B UPRT USE1 USP20 USP33 USP5 VCL VPS13D VPS50 VPS8 WASF2 WBP2 WDR47 YIF1B YIPF5 ZBTB20 ZNF365 ZNF451

Column: ALZ-21-e14375-s013.xlsx-modules_BA40-M2_Mitochondrial
Genes (153): ABCA2 ADAP1 ADGRB3 AGA AKAP9 ATP5MC1 ATP5PD ATP6AP1 CA2 CALD1 CARMIL2 CCDC47 CD109 CDC42BPB CDH7 CEND1 CHCHD3 CHCHD6 CKAP4 CLIP1 CLIP4 CLPX CNDP2 CNIH3 COX7C CPNE2 CPNE8 CRMP1 CYFIP1 DAP3 DCLK1 DCPS DENND5B DNAJC16 DNAJC5 EARS2 ECHDC1 EFR3B ELP4 EPHA4 EPS8L2 EXOC5 FBL FDXR FGF1 FKBP9 FRZB GFM2 GLA GM2A GNPDA1 GPD2 GRPEL1 GSTO1 GUSB HEBP1 HECA HLA-DRA HNRNPA0 HOOK1 HPCA HYOU1 IMPDH2 INA IQSEC1 KIAA1217 KIF3B KNDC1 LENG1 LETM1 LSM2 LSM6 MARK1 MBLAC1 MED11 METTL26 MICU1 MIMS1 MMP9 MRPL39 MRPL45 MRPL47 MTCH2 MTRF1L MYO5A MYRIP NACC2 NADSYN1 NDUFA10 NDUFA5 NDUFAF2 NDUFAF4 NDUFB11 NDUFB5 NDUFC2 NDUFS4 NDUFS6 NDUFV3 NEDD8 NFU1 NLN NME3 NOMO1 NOS1 NPLOC4 NRIP2 PDCD10 PDXDC1 PEX14 PGD PGM1 PHB1 PLCL2 PLEKHF2 PLIN3 PPCDC PPIF PTMS PVALB RAP2A RB1CC1 RMDN2 RNF31 RPL17 RPL6 RUFY2 S100A6 SCAMP1 SELL SHC3 SIRT5 SLC17A6 SLC30A9 SLC8A1 SLMAP SMCR8 SMIM20 SPG21 SSX2IP STAU2 SUSD5 TDRD7 TDRP TIMM21 TMEM35A TMOD1 TOMM70 TXNRD2 UBR5 UQCC1 UQCRH USP19 ZC3H7B

Column: ALZ-21-e14375-s013.xlsx-modules_BA40-M3_Unknown
Genes (151): ABTB3 ACY1 ADA ADK AKR1B1 ALDH1A3 ALDH2 ANKRD13D ANLN APOA1 ARCN1 ARHGEF7 ASCC1 ASPA BMP2K BORCS8 BRI3BP CAPRIN1 CBR1 CCZ1B CDK14 CLN5 CPEB2 CPQ CTNND2 CYB5R2 DDT DEPDC5 DLGAP1 EEA1 EFHD1 EFR3A ELOC ENPP2 ENPP5 ENPP6 ERBB3 ERMN FBLN2 FBXW5 FKBP10 FMC1 FXR1 GABBR1 GABRA2 GCDH GDI1 GLTP GMPPB GPALPP1 GRIN1 GRIN2A GRSF1 GSKIP GSTK1 HDLBP HNRNPA1 HNRNPH3 HNRNPM HSPA2 IFIT3 INPP5F ISCA1 ISCU ITGAX JPT2 KCNC3 LACTB2 LARS1 LRCH1 LSM4 LTA4H MAGI2 MLF2 MPI MPST MRPL1 MRPL41 MRPL48 MT3 MTA1 NEO1 NISCH NPEPPS NR2F1 NRXN2 NT5DC1 NUDC NUP54 NUTF2 OMG OSBPL6 OXR1 PCBD1 PDIA2 PGAM2 PGK2 PGM3 PGP PHF6 PHYKPL PIGBOS1 PLCXD3 PODXL2 PPP1R1C PRDX1 PRRC2A PRXL2A PSAT1 PSMC6 PTGR2 PTPRZ1 RASSF8 RCSD1 RDH13 RMND5A RNASE1 RNF13 RNF170 S100A1 S100A16 SAA1 SARS1 SBDS SCG2 SMARCA2 SORD SPCS3 SSR3 SUGP2 SUMO1 TERF2 TFCP2 THBS2 TJP1 TKFC TLN2 TMEM214 TPPP3 TTC38 TXNL1 UBE2D4 UBR7 UFM1 UQCRFS1 VPS72 WARS1 WASHC2C WASL ZDHHC2 ZNF512

Column: ALZ-21-e14375-s013.xlsx-modules_BA40-M4_Cytoskeletal
Genes (397): AASS ABCF1 ABLIM1 ACIN1 ADCYAP1R1 ADGRL1 ADH5 ADSL AGAP2 AGRN AHNAK AHNAK2 AHSG AIF1 AIMP1 AK2 AKAP12 ALB ALDH9A1 ALG14 AMER2 ANXA1 ANXA2 ANXA3 AP3B2 APLP1 APOE ARHGDIB ARHGEF2 ARHGEF37 ARK2N ARL10 ARPC1B ASNS ATL1 ATN1 ATP13A1 ATP2A2 AZGP1 BKGD BOD1L1 BTD C15orf40 C1orf52 C3 C4BPB C5 C6 C7 C8A C8B C9 C9orf72 CACHD1 CACYBP CALCOCO2 CARM1 CBX1 CCAR1 CCDC25 CCDC28A CCDC9 CCNT1 CD2AP CD84 CDKN1B CFB CFH CFI CFL1 CFL2 CHCHD7 CHD6 CHMP2A CHMP4A CHMP4B CHRM3 CLDND1 CLEC3B CLIP2 CLTB CNNM1 CNST COASY COTL1 CP CRABP2 CRACD CRYBG3 CSRP1 CSRP2 CSRP3 CSTB CTH CTSA CTSH CTSL CUX1 CYBB DCN DENND5A DFFA DGKI DIDO1 DMXL2 DNAJA2 DNAJC30 DNMT3A DTX3 DUT ECI2 EDC3 EIF2S2 EIF3J EIF4B EIF5B ENO1 ENO3 EPB41 EPB42 EPHB6 EPS15 ERGIC3 ESD ETFA EWSR1 EXOC2 EXOG EZR F10 FABP5 FBXL16 FBXO41 FKBP15 FKBP3 FKBP4 FKBP5 FMNL2 FRG1 GABARAPL2 GAD2 GBP1 GC GCFC2 GDPD1 GFM1 GGCT GLOD4 GMFB GMFG GNAS GNB4 GNG3 GNL1 GOSR2 GPR108 GPX4 GRB2 GRK3 GSN GSR GTF2F1 GYPA H1-0 HDAC1 HDGF HEXA HIBCH HMGCS1 HMGN1 HNRNPLL HNRNPU HOMER1 HSPA12A HSPA1A HSPA1L HSPA8 HSPB8 HSPH1 ICAM1 IMPA1 INTS14 ITGA6 ITGA7 ITGB1 ITIH1 ITIH3 IVNS1ABP JMJD7 KATNB1 KCNAB3 KCNC4 KCNQ3 KDELR1 KIAA1143 KLKB1 KNG1 LAMTOR5 LDHB LINGO1 LPGAT1 LPP LRBA LYPLA2 MAIP1 MAL2 MAP1A MAP4K2 MAP7 MAPK4 MARCKS MARCKSL1 MAST4 METAP2 MLST8 MOCS2 MRPL19 MRPL51 MRPS22 MRPS27 MSL1 MSN MTPN NASP NCF2 NF1 NHERF1 NIPBL NMI NOP16 OCIAD2 OLFM1 ORM1 PABPC1 PABPC4 PAK2 PANK4 PARG PARN PARP1 PARP2 PARP9 PAWR PCNA PCP4L1 PCYT2 PDAP1 PDE10A PDIA4 PEBP1 PEX11B PFDN1 PHLDA3 PI4K2A PI4KA PIGK PIP5K1C PITPNM1 PITPNM2 PITPNM3 PLEKHA1 PLG PLSCR4 PLXNA4 POMGNT2 PPA1 PPA2 PPP1R2 PPP4R3A PRKRIP1 PRRT3 PSMA3 PSMB7 PSMD9 PTGR1 PTPN18 PTPN9 PTS RAB11FIP2 RAB18 RAB40B RAB5B RABGGTB RABL6 RALYL RAN RASGRF1 RBBP6 RBCK1 RBKS RCC2 RDX RELL1 RFTN1 RGS19 RIOX2 RIPK2 RPS27A RRBP1 S100A4 SARNP SCN3B SENP8 SEPTIN10 SEPTIN2 SERPINB6 SERPINF1 SERPINF2 SFSWAP SGSM2 SH3BGRL SHANK3 SHROOM2 SIDT2 SIK3 SIRPA SKAP2 SLC12A5 SLC16A2 SLC25A27 SLC25A36 SLC27A2 SLTM SMARCC2 SMC1A SNAP23 SNCG SNRPD2 SNX27 SOD1 SPAG7 SPARCL1 SPAST SPR SRGAP3 STIM1 STIP1 STK10 STMN1 STMN2 SUCLG2 SUMO2 SV2A SYK SYNJ2 SYT11 SYVN1 TARS1 TBC1D10B TBCA TCEAL3 TCOF1 TECPR1 TFAM TGFBI THBS1 THOC2 THYN1 TICAM2 TIMM29 TLE4 TM6SF1 TMA7 TMEM266 TMEM94 TMOD3 TMTC3 TNPO2 TP53BP2 TP53I11 TPP1 TPR TRIM3 TRIM32 TSC22D4 TSR2 TST TTC1 TXLNA TXN UBR4 UNC13A UNC5B USP11 USP15 USP24 USP54 VAPA VMA22 VWA5A WBP11 WBP4 WDR41 XRN2 YES1 ZDHHC3 ZEB2

Column: ALZ-21-e14375-s013.xlsx-modules_BA40-M5_Unknown
Genes (112): ABRACL ADAM22 ANK2 AP2A1 AP5S1 ART3 ASTN2 BACC1 BLTP1 BRSK2 CALCRL CAMKK2 CAND2 CCDC50 CCM2 CDC42 CLSTN3 CNKSR2 COMMD5 CRYBG1 CTNNA3 CTSB CXADR CYGB DBI DBNL DLG3 EXOSC10 FAM171A1 FAS FAT3 FGD1 FNBP1 FRYL GRIN2B GSTCD GTF3C6 GTPBP3 H1-1 HADH HDGFL2 ICOSLG INPP4A ITFG1 KCNN3 KIRREL3 KRT9 KSR2 LGALS8 LIMA1 MAPK11 MARS1 MECP2 METAP1 MON2 MT-CO3 MT-ND2 MTBP MVK MYDGF MYO6 MYT1L NBN NCOR1 NQO1 NUFIP2 NUMB OSGEPL1 PALS1 PARP4 PHACTR2 PHIP PIEZO1 PIGS PIGX PLPBP PPP2R5E PRKCB PSMD13 PXMP2 RAB27A RABGAP1L RANBP6 RAP1GAP2 RTCA RTF1 RYBP SAFB2 SCYL1 SLC15A2 SMARCA1 SPTAN1 SRRM3 SRSF4 SYTL4 SZT2 TCEAL7 TIMM44 TMEM132A TMEM181 TMF1 TMLHE TPMT TRAPPC12 TTC8 TUBB4A UBXN4 USP31 VXN WIPI2 ZFAND6 ZNF326

Column: ALZ-21-e14375-s013.xlsx-modules_BA40-M6_Mitochondrial_Synaptic
Genes (625): AARS2 ABHD14B ABHD17C ACAD8 ACADM ACADSB ACLY ACOT13 ACP1 ACSF2 ACSF3 ACTBL2 ACTR3B ADCK1 ADGRL2 ADNP AGO4 AHCYL1 AHCYL2 AKAP19 ALDH3A2 ALG9 AMER2 ANKRD16 ANKRD35 AP1B1 AP1M1 AP2M1 APLP1 APOBR APOC2 APOH ARF5 ARFGAP3 ARHGEF10L ARHGEF18 ARID2 ARL4C ARL6 ARMC8 ARSB ARSF ASS1 ATP1B2 ATP2B4 ATP5F1E ATP5MJ ATP9A ATXN1 BBS2 BCAT1 BCAT2 BCL2L1 BCL2L2 BID BIRC2 BLOC1S1 BLOC1S3 BLTP3B BMPER BMPR2 BOLA1 BOLA2 BPTF BRAF BRAP BTBD9 C19orf53 C2CD2L CABP1 CADPS CALB1 CAMKMT CAMP CAP1 CARHSP1 CASP1 CAV2 CAVIN2 CBLN4 CBR3 CCDC32 CCNYL1 CD58 CD63 CD99L2 CDC26 CDC40 CDH12 CDH13 CDH19 CDH5 CDKN2AIP CFAP20 CHID1 CHKB CISD1 CLASP2 CLCC1 CLMN CMC2 CMSS1 COIL COMMD7 COQ9 COX17 COX5B COX6C CPNE4 CPNE6 CPSF3 CRABP1 CRBN CRLF3 CSDE1 CSNK1A1 CSNK2B CSTF2 CTSD CTTNBP2 CUTA CYB5B CYCS CYP4X1 CYP51A1 CYRIA D2HGDH DAB2 DAPK1 DCAF8 DCC DDX42 DGKB DIAPH1 DIP2A DIP2C DIXDC1 DKK3 DMAP1 DNAAF9 DNAJA4 DNAJB14 DNASE2 DNER DOCK7 DOP1A DPP8 DPYSL2 DST DTNB DYNC1I2 DYRK1A EBNA1BP2 ECHS1 ECI1 EIF2AK2 EIF3B EIF4A3 EIF4H EIF6 EMC1 ENDOG ENHO ENO2 ENTPD3 EPB41 EPB41L2 EPB41L3 EPB41L4B EPHB2 ERCC4 ERO1B ETF1 EVI2A EXD2 F2 FAAH FAM13C FBP1 FBXL15 FBXW11 FCER1G FCHSD2 FECH FGD4 FGF12 FLCN FLNB FNBP1 FOSB FRA10AC1 FRMD8 FRMPD4 FSD1 FUNDC1 G6PD GAB1 GALNS GATAD2B GATD1 GFRA1 GHDC GKAP1 GLB1 GLS GNAI1 GNAI2 GNAS GNB1L GNG5 GNG7 GNG8 GOLGA1 GPAA1 GPC6 GPN1 GPRASP2 GRAMD1A GSK3B GSN GSPT2 GSTM1 GTF2A1 GTF2B GTPBP1 H1-3 H1-5 H2AC21 H4C1 HACD2 HAGH HBA1 HDAC4 HDHD2 HEATR5B HEXIM1 HMGA1 HMGN2 HNRNPH2 HNRNPR HOMER3 HOOK3 HS2ST1 HSD17B7 HSPB6 HSPE1 HTD2 IDH3G IFIT1 IFIT5 IFT27 IGSF8 INPP4B INPP5K INSR IRAG1 ITGA6 ITGAL IVD JAK1 JCAD JMJD6 JOSD2 KBTBD2 KCMF1 KCNA2 KCNC2 KCNJ10 KCNK4 KIAA1191 KIF1C KIF21B KIF3A KLC1 KRT14 LAMTOR1 LANCL2 LCN2 LIN7C LMAN2L LMCD1 LMTK1 LRATD1 LRATD2 LRG1 LRRC8B LRRC8D LRRFIP1 LRRTM1 LRWD1 LSM7 LYN LYSMD2 MAF1 MANBAL MAP4K4 MAP7D1 MAPK1 MAPRE1 MBD3 MEF2C MEGF8 METTL3 MICU3 MIEN1 MLLT11 MLYCD MMAB MNAT1 MOB4 MROH1 MRPL16 MRPL18 MRPL22 MRPL24 MRPL30 MRPL54 MRPS11 MRPS16 MRPS23 MRRF MRS2 MRTFA MT-ND1 MTHFD1 MUL1 MYL12A MYO9A N4BP1 NAA30 NACC1 NAGA NAPG NAT10 NAXE NCDN NCF1 NCOA5 NDRG2 NDUFAB1 NDUFS8 NDUFV3 NECAB1 NECTIN2 NEK9 NELFCD NEMP1 NEU3 NFASC NFYB NGFR NHSL1 NID1 NIPSNAP2 NLGN1 NLGN3 NOL3 NOL9 NOSTRIN NPM1 NPTN NPY NRGN NRP2 NRXN3 NT5E NUBP2 NUDT18 NUP43 NXPH4 OBSL1 OCIAD1 OMA1 OPA3 ORAI1 ORMDL2 OSBPL9 PANK2 PANX1 PARK7 PATL1 PBRM1 PCBP2 PCF11 PCK2 PCSK1N PDCD6IP PDE4DIP PDF PDLIM5 PDPK1 PET117 PFKFB2 PGK1 PGLS PGM2 PHF2 PHF5A PHLPP1 PHLPP2 PIK3IP1 PIK3R2 PIKFYVE PKIG PLA2G4A PLAA PLEKHM2 PLEKHO1 PLP2 PLXNA3 PMPCB PNKD PNPT1 POLR2B POLR2M POM121C POMGNT1 POTEI PPFIA2 PPFIA4 PPFIBP2 PPIL4 PPIP5K1 PPM1H PPP1CA PPP1R10 PPP1R16B PPP1R1A PPP2CA PRC1 PRDX5 PRICKLE1 PRPSAP2 PRUNE1 PRUNE2 PSMA1 PSMC4 PSMD12 PSMD14 PSMG3 PTPN6 PTPRD PTRHD1 QTRT1 RAB23 RAB29 RAB32 RAB33B RAB34 RAB40C RAB4A RAB6A RAB7A RAB9A RALBP1 RAP1B RARS2 RBBP4 RBM3 RBP1 RBX1 RDH11 REEP6 RER1 RETSAT RFC1 RFC2 RGS3 RHBDD2 RHOC RLIG1 RNASEH2A RNF14 RPA2 RPGR RPL12 RPL14 RPL22 RPS19 RPS3A RPTOR RRAGC RRAS2 RSBN1L RSL1D1 RUNDC3A S100P SAAL1 SAP18 SAR1A SAXO6 SBF2 SC5D SCARA3 SCARF1 SDF2L1 SEC11C SEC24D SELENOF SELENOT SEPTIN7 SF3A3 SF3B5 SGIP1 SGPP1 SGSH SH3RF3 SHOC2 SIRAL1 SLC13A4 SLC1A1 SLC23A2 SLC25A25 SLC25A44 SLC25A5 SLC25A6 SLC38A9 SLC43A3 SLC44A2 SLC66A2 SLITRK5 SMARCA5 SMG9 SMIM5 SNAP29 SNAP91 SNRPD1 SNTB1 SNX18 SORCS2 SORT1 SOWAHB SOX10 SPART SPATA13 SPATA2 SPCS2 SPECC1 SPIRE1 SPTLC2 SRRT SRSF11 STARD5 STRIP2 STRN3 STX5 STX8 STXBP1 SYS1 SYT12 SYT6 SYT9 SZRD1 TAF8 TAPT1 TATDN3 TBC1D1 TBK1 TCF4 TENM4 TESPA1 TMED3 TMEM106B TMEM115 TMEM121B TMEM132E TMEM160 TMSB10 TMSB4X TMX2 TOMM34 TOR1A TPRKB TRAF3 TRAFD1 TRMT2A TRMT5 TRMT6 TSC22D1 TSLIG2 TSPAN15 TSPAN6 TSSC4 TUBA8 TUBB2B TUBB4B TUBB6 TXNDC5 UACA UBA5 UBE2D3 UBE2L6 UBE2R2 UBLCP1 UBR2 UBXN2B ULK3 URI1 USP10 USP48 VAMP3 VAT1 VDAC2 VKORC1L1 VMA12 VPS13C WDR20 WDR45 WDR47 WDR48 WWP2 XXYLT1 YAP1 YBX3 YEATS4 ZC3H7A ZDHHC17 ZFYVE16 ZFYVE21 ZHX2 ZKSCAN1 ZMYM3 ZMYND11 ZNF24 ZZEF1

Column: ALZ-21-e14375-s013.xlsx-modules_BA40-M7_Transcription
Genes (662): ABCC8 ABHD16A ABI3BP ABL1 ABR ABRAXAS2 ACAT2 ACO2 ACP2 ACSL1 ACSL4 ACTN1 ACTR10 ADGRA1 ADGRL3 ADORA1 AFAP1L2 AGPAT3 AGT AIDA AIP AJAP1 AJM1 AK4 AKAP17A AKAP7 ALAD ALG5 ALS2 ANAPC4 ANK1 ANK2 ANKH ANKLE2 ANKMY2 ANKS1A ANO3 ANP32E ANPEP AP1S1 AP3D1 APOA4 ARFIP1 ARHGAP12 ARHGAP45 ARHGAP5 ARHGEF40 ARID1B ARID4B ARIH1 ARL15 ARL2BP ARMC6 ARMH4 ARPP19 AS3MT ASRGL1 ATP11A ATP6AP2 ATP6V0C ATP6V1B2 ATRX ATXN3 AVL9 BABAM2 BASP1 BCR BMERB1 BRD8 BRINP1 BRINP2 BSDC1 BTBD2 BTF3 BZW2 C1GALT1C1 C1QC C1orf21 C6orf120 CA8 CAB39 CACNA1B CACNB1 CADM3 CALU CAMK1 CAMK1D CAMK1G CAMK2A CAMSAP3 CARTPT CAST CASTOR1 CCDC124 CCDC22 CCDC51 CCDC91 CCT8 CD248 CDH20 CDH8 CDS2 CDV3 CELSR2 CERT1 CHCHD2 CHMP2B CHMP7 CHRM1 CHTOP CHUK CLCN4 CLEC16A CLINT1 CLTA CLUH CMTM4 CNBP CNIH4 COA3 COG6 COG8 COMMD8 COPS3 COPZ1 CPD CPEB3 CPNE9 CPSF4 CPT2 CRTC1 CSK CSMD1 CTNNB1 CTNNBL1 CUEDC2 CUL2 CUL5 CYP20A1 DAGLA DARS1 DARS2 DCAF11 DCLK2 DCTN1 DCUN1D3 DCXR DDN DDX20 DDX21 DDX23 DDX24 DDX28 DDX39B DDX3X DDX50 DGKE DGKG DHRS11 DHX16 DIRAS1 DLG1 DLG4 DLGAP3 DNAJB6 DNAJC19 DNAJC3 DNAJC7 DNMT1 DPP6 DRG2 ECM1 ECSIT EDC4 EHBP1 EHD1 EIF2AK4 EIF3G EIF3L EIF4ENIF1 EMC4 EML2 EML6 ENSA EPB41L3 EPG5 EPN2 ERAP1 ERICH5 ESYT1 EXOC1 EXOC4 EXOSC1 FAF2 FAIM2 FAM241B FAM50A FARP1 FBLN1 FBXL20 FBXO44 FER FGG FLOT2 FMN1 FRRS1L FSTL4 FUS GAA GABRA3 GALE GALNT2 GALNT7 GBE1 GCC2 GCSH GFOD2 GGT1 GIPC1 GLCCI1 GLRB GMDS GNB2 GNB5 GOLIM4 GPAT4 GPHN GPKOW GPM6B GPRC5C GPS2 GRM2 GTPBP6 HECTD1 HHATL HLA-DRB1 HMBS HNRNPAB HNRNPD HNRNPF HSPD1 HTT HYCC1 IARS1 IFNGR1 IFT81 IGBP1 IGF2 INPP5J IP6K1 IPO11 IPO9 ITIH4 ITPR1 JOSD1 JUP KARS1 KCNH1 KCNIP4 KCNJ11 KIDINS220 KIF21A KIF3C KIT KLC4 KPNA3 KRT222 LAMP1 LARP6 LDHD LEMD2 LGMN LIAS LIMS1 LMAN1 LMAN2 LMTK2 LRPPRC LRRC49 LRRC73 LRRTM3 LYRM7 LYRM9 LYZ MAGOH MAOA MAP1B MAPRE2 MARS2 MBD2 MCFD2 MCTS1 MDC1 MED22 MET MFN2 MGST1 MICAL3 MICU2 MIEF1 MIF4GD MIGA1 MINDY2 MINDY3 MINK1 MLLT1 MMP14 MOB2 MORF4L1 MRPL12 MRPL40 MRPS18B MRPS26 MRPS31 MRPS9 MSH2 MSI2 MSRA MSRB3 MTARC2 MTCL2 MTDH MTMR1 MTMR7 MTUS1 MTX1 MTX2 MXRA7 MYO1C NAA10 NAA35 NACA NAMPT NBEA NCK1 NCK2 NDUFAF7 NDUFB7 NDUFS7 NF2 NFASC NFAT5 NGEF NHSL3 NLGN2 NME2 NMRAL1 NMT2 NPTX1 NRXN1 NT5C1A NUBP1 NUDCD2 NUDCD3 NUDT16L1 NUDT21 NUDT6 NUP62 NUP98 OARD1 OCRL OLFM3 OPA1 OPTN OSBPL1A OSBPL8 OSGEP OXSM PACSIN3 PAIP2B PAK1IP1 PAK6 PALM PAM PANX2 PARD3 PAXBP1 PC PCDH1 PCDH19 PCID2 PCIF1 PDCL3 PDE1B PDIA5 PDK1 PDS5B PDZRN3 PELO PEX5L PFDN4 PFN2 PGAM5 PGAP1 PGRMC2 PHAF1 PHF24 PHF3 PHPT1 PIGG PIR PKP2 PLA2G15 PLCD1 PLEKHA5 PLEKHD1 PLEKHG3 PLRG1 PMPCA PNCK PNPLA8 POLR2L PON2 PPIP5K2 PPM1L PPME1 PPOX PPP1CB PPP1R18 PPP1R37 PPP1R3F PPP2R5A PPP4R2 PRAG1 PRCP PRKAG2 PRKCG PRKDC PRMT5 PRMT7 PROS1 PRPF3 PRPF4 PRPS2 PRXL2B PSIP1 PSMC2 PSMD3 PSMD7 PSME3IP1 PSME4 PSMG2 PTDSS2 PTPN12 PTPRA PTPRJ PTPRT PTTG1IP PYCR2 QKI RAB12 RAB24 RAB28 RAB39A RAB8A RABGEF1 RAD21 RAPGEF2 RAPGEF5 RARS1 RASA1 RBBP5 RBM28 RBSN RCN2 RELCH RFX5 RGS10 RGS14 RGS20 RHOT1 RIF1 RIMS4 RNF214 RNF25 RO60 RPA1 RPIA RPL13A RPL15 RPL21 RPLP2 RPN2 RPS10 RPS24 RPS27 RPS3 RPS8 RPSA RRAGD RSF1 RSPRY1 RTCB RTN4IP1 RUFY3 RUNDC3B RUSF1 RUVBL2 SAE1 SAP130 SARM1 SCAI SCG3 SCN2A SCO2 SEC11A SEC23A SEMA4F SERGEF SERINC1 SF3B1 SFXN3 SFXN5 SGCB SH2B1 SH3GL3 SHMT2 SHTN1 SIPA1L3 SIRT3 SKIC8 SLAIN2 SLC15A4 SLC16A1 SLC25A24 SLC29A1 SLC4A1AP SLC6A17 SLC7A14 SLC7A8 SLC8A2 SLC8A3 SLIT1 SMARCC1 SMC2 SMUG1 SMYD5 SNAP47 SNCA SNX13 SNX14 SNX30 SNX4 SNX5 SOD2 SORL1 SOS1 SPAG9 SPEG SPG7 SPTBN2 SRC SRP14 SRSF9 SSU72 STAG1 STARD13 STAT2 STAT3 STBD1 STOM STRIP1 STT3A STUB1 STUM STX1B STX4 SUGT1 SURF1 SV2B SWAP70 SYNJ2BP SYNPR SYT4 TACC1 TAF6 TANK TBC1D9B TBCK TCP1 TDRD3 TENM3 TIGAR TIMMDC1 TMCC2 TMED2 TMEM126A TMEM201 TMOD2 TMX3 TOP2B TPBG TRAK1 TRAPPC3 TRHDE TRIAP1 TRIM46 TRIM56 TRIM65 TRIR TRMT10C TSC22D3 TSG101 TSPO TSR1 TTC39A TUB TUBA1C TUT7 TXLNG TYRO3 U2AF2 UBASH3B UBE2E2 UBE2F UBE2M UBE4B UBL5 UBL7 UBTD2 UMAD1 UMPS UNC13C UNC5A UPF1 UQCC2 UQCRC1 USO1 USP12 USP16 USP25 USP32 USP35 VAMP5 VASN VAV2 VLDLR VPS26B VPS29 VPS37B VPS39 VPS41 VPS4B VSTM2A VSTM2L VTA1 WAPL WASF3 WASHC2A WDFY1 WDR37 WDR44 WHAMM WIPI1 WNK1 XPC XPNPEP3 YKT6 YTHDF1 ZMPSTE24 ZNF579 ZNF598
